Paper: PMC4364524
Gene lists read by software from the paper's tables and supplementary files (Rummagene). Names were converted to human gene symbols, whatever the organism studied; row order is not kept.

Column: v1.xml-Table_II-Unnamed_0
Genes (58): ABCA1, ARL4C, CTSA, DCHS1, DNAJA4, EME1, FLNB, FLT1, G0S2, GLUL, GRIK1, GSTM2, IL18R1, KCNJ10, LCK, LSP1, MAP2K6, MAST3, MEOX1, MIEF1, MPEG1, MPO, MPZL2, MT1X, MYO10, NCOA2, NOD2, OASL, PALLD, PARVG, PITPNM2, PLAT, PLCL1, PPBP, PRF1, PRIM2, PRKCH, PSTPIP1, PTPN7, RASGRP2, RUNX3, SATB1, SLC43A3, SLFN13, SPC25, TFDP1, TGFBI, TIMD4, TNFRSF1A, TNFRSF25, TNIP3, TNS1, TOB1, TOX, TP63, TRIP6, VDAC1, ZNF331
